Paper: PMC9676504
Gene lists read by software from the paper's tables and supplementary files (Rummagene). Names were converted to human gene symbols, whatever the organism studied; row order is not kept.

Column: JEV2-11-12278-s003.xlsx-EV_PpIX_v_HealthyPlasma_ctl-Downregulated_Genes
Caption: (HBA), and MT‐RNR2 Pseudogene 1 (MT‐RNR2L) genes, in the EVPpIX transcriptome (Figure 5A, Table **S4**)  Supplementary Table 4  Click here for additional data file
Genes (6): DAZAP1, HBA1, HBA2, HBB, PTMA, RPL23A

Column: JEV2-11-12278-s003.xlsx-EV_PpIX_v_PtPlasma_ctl-Upregulated_Genes
Caption: (HBA), and MT‐RNR2 Pseudogene 1 (MT‐RNR2L) genes, in the EVPpIX transcriptome (Figure 5A, Table **S4**)  Supplementary Table 4  Click here for additional data file
Genes (6): GLI3, H3C13, H3C3, KCNJ5, RUNX3, UBL5

Column: JEV2-11-12278-s003.xlsx-PtPlasma_v_HealthyPlasma_ctl-Downregulated_Genes
Caption: (HBA), and MT‐RNR2 Pseudogene 1 (MT‐RNR2L) genes, in the EVPpIX transcriptome (Figure 5A, Table **S4**)  Supplementary Table 4  Click here for additional data file
Genes (147): ACTB, AIF1, ALDOA, ANXA2, AP1S2, AP3S1, ARHGDIB, ARPC1B, ARPC3, ATP5PO, BRI3, BTF3, BTG1, C1orf162, C1orf21, CAMTA1, CAST, CD52, CD74, CLC, CLIC1, CLU, COTL1, COX6A1, DRAP1, DSTN, EEF1A1, EEF1B2, EIF3E, EIF3H, EIF3K, EIF4A1, EIF4G2, EIF5A, FAM204A, FAM89B, FKBP2, FKBP8, FTL, GATC, GDI2, GIMAP7, GMFG, GOSR1, GPSM3, GTF2H5, HIGD2A, HLA-DPA1, HLA-DPB1, HLA-DRA, HMGB1, HNRNPA1, LDHB, LRRC75A, LSM10, LST1, LYZ, MORF4L1, MRPL41, MRPL51, MRPS16, MTRFR, NACA, NEDD8, NFE2L2, NOL7, NOP53, NPM1, NUCKS1, PFDN5, PFN1, PGAP1, POU2F2, PSMA4, PSMB9, PSME1, PSME2, RAB13, RACK1, RGS19, RHOA, RPL11, RPL12, RPL13, RPL13A, RPL14, RPL15, RPL18, RPL19, RPL21, RPL23, RPL23A, RPL24, RPL26, RPL27A, RPL29, RPL3, RPL31, RPL32, RPL34, RPL35, RPL4, RPL5, RPL6, RPL7, RPL7A, RPL9, RPLP0, RPLP2, RPS11, RPS18, RPS19, RPS19BP1, RPS2, RPS23, RPS24, RPS25, RPS26, RPS27A, RPS3, RPS3A, RPS4X, RPS5, RPS6, RPS7, RPS8, RPS9, SDCBP, SEPTIN7, SH3BGRL, SRRM1, ST13, SUB1, SUMO1, SVBP, TLE5, TMSB10, TPT1, U2AF1, UBB, UBC, UBE2B, UBE2D3, UQCRB, YBX1, YWHAB, ZRSR2

Column: JEV2-11-12278-s003.xlsx-PtPlasma_v_PtTumor_ctl-Downregulated_Genes
Caption: (HBA), and MT‐RNR2 Pseudogene 1 (MT‐RNR2L) genes, in the EVPpIX transcriptome (Figure 5A, Table **S4**)  Supplementary Table 4  Click here for additional data file
Genes (482): A2M, ABCA1, ABI2, ACAP2, ACSL3, ACTG1, ACTN4, ACTR2, ADAR, ADGRG1, AHCYL1, AHI1, AKAP12, AKAP9, ANKRD10, ANKRD11, ANKRD12, ANKRD36, ANKRD36B, ANKRD36C, ANXA5, AP1S2, APC, APLP2, APOE, APP, AQP4, ARGLU1, ARHGAP5, ARL4C, ARL6IP1, ASH1L, ASPH, ATP1A2, ATP1B2, ATP2A2, ATP2B1, ATP5F1A, ATP6V1G1, ATRX, BAALC, BAZ1B, BAZ2B, BBX, BCAN, BCL6, BCLAF1, BDP1, BICD1, BIRC6, BLTP1, BMPR2, BOD1L1, BPTF, BTG1, BZW1, C11orf58, C1R, C3, C5orf24, C6orf62, CADM1, CALD1, CALM1, CALM2, CALR, CALU, CAMK2D, CAMK2N1, CAMSAP2, CANX, CBX5, CCDC88A, CCND2, CCNI, CCT6A, CD44, CD63, CD74, CD81, CDH2, CDK4, CEBPD, CELF1, CELF2, CEP170, CHCHD2, CHD4, CHD7, CHI3L1, CHI3L2, CHL1, CKB, CLIC4, CLTA, CLTC, CLU, CNN3, COL1A1, COL1A2, COL3A1, COL4A1, COL4A2, COX6A1, CPE, CPEB4, CRYAB, CSNK1A1, CSRP2, CST3, CTNNA1, CTNND2, CTSB, CYCS, DBI, DCLK1, DCLK2, DDR2, DDX17, DDX5, DHX36, DNAJA1, DNAJC10, DPYSL2, DPYSL3, DST, DSTN, DTNA, DYNC1H1, DYNC1I2, DYNC1LI2, EEA1, EEF2, EGFR, EGR1, EIF1AX, EIF2AK2, EIF2S2, EIF4A1, EIF4G2, EIF5, ENAH, ENO1, ENO2, ERBIN, FABP5, FADS2, FAM107A, FAM120A, FAM133B, FAM171B, FBXO21, FBXO32, FEZ1, FN1, FNDC3A, FOS, FYN, FZD3, GAP43, GATM, GFAP, GJA1, GLG1, GLUL, GNAQ, GNAS, GNB1, GOLGA4, GOLGB1, GOLIM4, GPATCH2L, GPM6B, GRB2, GTF2I, GUCY1A2, H3-3B, HIF1A, HILPDA, HIPK2, HLA-A, HLA-DRA, HLA-DRB1, HMGB1, HNRNPA1, HNRNPA2B1, HNRNPA3, HNRNPC, HNRNPD, HNRNPDL, HNRNPH1, HNRNPK, HNRNPU, HOOK3, HSP90AA1, HSP90AB1, HSP90B1, HSPA5, HSPA8, HSPD1, HSPE1, ID3, ID4, IGFBP5, IGFBP7, IL6ST, IPO7, IRF2BP2, IRS2, ITGA1, ITGAV, ITGB1, ITGB8, ITM2C, ITPR2, ITPRID2, JUN, KCNN3, KCTD12, KHDRBS1, KIF1B, KLF6, KMT2A, KMT2C, KTN1, LAMP2, LAPTM4A, LARP1, LARS1, LGALS1, LGALS3, LIFR, LMAN1, LMO4, LPP, LRRC58, LSAMP, LUC7L3, LYRM2, MACF1, MAF, MAP1B, MAP2, MAP4, MAPK1, MARCKS, MARCKSL1, MATR3, MBP, MDM2, MIDN, MIF, MLEC, MORF4L1, MRFAP1, MSI2, MT1E, MT1X, MT2A, MT3, MTDH, MYO6, NAMPT, NARS1, NCAM1, NCAN, NCOR1, NDRG1, NES, NFE2L2, NFIA, NFIB, NFIC, NFIX, NIPSNAP2, NKTR, NNMT, NOTCH2NLB, NPC2, NR2F1, NRCAM, NRXN1, NTM, NTRK2, NUCKS1, NUCLEOLIN, NUDT3, NUFIP2, OFD1, OGFRL1, OS9, PABPN1, PAFAH1B1, PAK2, PALLD, PAPOLA, PBX1, PCDH17, PCDH9, PCM1, PDIA6, PEA15, PEBP1, PEG10, PFN2, PGK1, PGM2L1, PHF3, PIK3R1, PJA2, PLP1, PLPP3, PMP2, PMP22, PNISR, PON2, PPIA, PPIB, PPP1CB, PPP1R12A, PRKDC, PRMT2, PRNP, PRPF40A, PRRC2B, PRRC2C, PSAP, PTMS, PTN, PTPN11, PTPRZ1, PTTG1IP, PUM1, PUM2, PURA, QKI, RAB31, RAD21, RB1CC1, RBBP4, RBM25, RBM26, RBMX, RDX, REV3L, RGS5, RHOA, RHOBTB3, RHOQ, RIF1, RNF19A, RO60, ROCK2, RPL7L1, RTN4, RUFY3, S100A6, S100B, SCARB2, SCD, SCD5, SCRN1, SDC3, SDCBP, SEC63, SEL1L, SEPTIN2, SEPTIN7, SERBP1, SERINC1, SERPINA3, SERPINE2, SESN3, SET, SETD5, SF3B1, SFPQ, SLC1A2, SLC1A3, SLC35E3, SLC44A1, SMAD5, SMARCE1, SOD2, SON, SOX11, SOX2, SOX4, SOX9, SPAG9, SPARC, SPARCL1, SPATS2L, SPECC1, SPP1, SPTBN1, SREK1, SRGAP1, SRPK2, SRRM1, SRRM2, SRSF10, SRSF11, SRSF3, SSR1, SSR3, STMN1, STX16, SYNCRIP, SYNE2, SYT11, TAX1BP1, TCF12, TCF4, THOC2, TIMP3, TMBIM6, TMED10, TMEM123, TMEM170A, TMF1, TMT1A, TNPO1, TNRC6A, TNRC6B, TOP1, TOP2A, TPR, TRIM2, TRIM74, TRIM9, TRIO, TRIP11, TSC22D4, TSPAN3, TSPAN31, TTC3, TUBA1A, TUBB, TUBB2B, U2AF1, U2SURP, UBC, UBE2H, UBE3A, UBL3, UBXN4, UPF3A, UQCRB, USP34, VCAN, VDAC1, VEGFA, VHL, VIM, VMP1, VPS13C, WNK1, WSB1, WWTR1, XIAP, XRCC5, YIPF4, YWHAB, YWHAE, YWHAQ, ZBTB20, ZEB1, ZEB2, ZFAND5, ZFP36L1, ZFP36L2, ZFP91, ZFR, ZKSCAN1, ZMAT3, ZMYND8, ZNF106, ZNF292, ZNF462, ZNF638, ZRANB2

Column: JEV2-11-12278-s003.xlsx-PtPlasma_v_PtTumor_ctl-Upregulated_Genes
Caption: (HBA), and MT‐RNR2 Pseudogene 1 (MT‐RNR2L) genes, in the EVPpIX transcriptome (Figure 5A, Table **S4**)  Supplementary Table 4  Click here for additional data file
Genes (54): ARHGDIB, B2M, CAVIN2, CCL5, CD52, CEP295, CXCL14, DAZAP1, DEFA1, EMC3, EMX2, FCER1G, FTCDNL1, GATAD2A, GNG11, GP1BB, GPR85, GREM1, HBA1, HBA2, HBB, IFITM2, IL17REL, KBTBD6, MAP3K7CL, MAP4K4, MLH3, MYL12A, MYL9, NCOA4, NKAP, NRGN, OST4, PF4, PF4V1, PPBP, PPDPF, PRKCB, RABGAP1L, RBX1, RGS10, RGS18, RSU1, S100A4, S100A8, S100A9, SH3BGRL3, SLC25A37, SPRED2, STAG2, TAGLN2, TMSB4X, TRNP1, ZNF302

Column: JEV2-11-12278.nxml--average_expression_in_TPM
Caption: to EVPpIX and tumour tissue, but are not found in the matched plasma (Table **3**)  GBM relevant genes common to the transcriptome of EVPpIX and tumourGLI3MAP2PCLOSEMA4CZNF121ZNF37AZNF462ZNF649ZNF764ZNF777
Genes (10): GLI3, MAP2, PCLO, SEMA4C, ZNF121, ZNF37A, ZNF462, ZNF649, ZNF764, ZNF777
